Paper: PMC6421058
Source: Rummagene, which extracts columns of genes from supplementary tables. Genes are given as human symbols even where the study used another organism, and not in the table's order.

Column: peerj-07-6555-s007.xlsx-Sheet1-node1
Caption: top 5% of genes (16 genes) were chosen as candidate hub genes (Fig. 3A; **Table S6**)  The 650 gene protein protein interaction analysis  Click here for additional data file
Genes (338): PPP2R2B, POLD1, UBE2C, STK32A, NDUFA13, AMH, HMGB3, SLC2A1, CES4A, ESPL1, TEDC2, KIF20A, CDKN2D, TRIM2, PGF, NMB, PFKP, PPIA, IFI27, GPX8, PLEKHG4, ACKR3, FEN1, CLK2, SNCG, GNB1L, VCAM1, SNRPF, SDC1, MYH14, PCSK6, KIF23, SPAG5, THOC3, ARHGAP11A, HAND2, MYBL2, SULF2, NDUFA1, SHCBP1, TOMM34, VIM, TMED3, AKR7A3, PSRC1, FGFR1, MATN3, HMGA2, CENPN, PEDS1, C19orf53, RPL37, XAF1, PRC1, ISG20, MELK, NUP214, MEIS3, PITPNM1, HMGB2, SPESP1, AK4, TROAP, LRRN3, CKS1B, GTSE1, TMPO, CHEK1, SPARC, RAN, LRIG3, CEP55, CD63, CELA2B, MUC12, NDC80, PYCR1, EPRS1, CHAF1A, FANCD2, MND1, CDC25C, CCNA2, POLR2D, CCNF, KIF4A, ALX4, KIF11, LMNB1, H2AZ1, PLK4, OAS3, SPP1, SMC4, CENPH, DLGAP5, RSF1, NOTUM, BRIX1, H4C11, SEZ6L2, EHBP1L1, ISG15, NDUFA12, NT5M, OASL, MMP17, BMP1, CENPK, PITX1, GAPDH, EXO1, NUDT1, B4GALNT1, PLK1, CDCA4, HOXB9, ST8SIA1, ZWINT, GMNN, UBE2S, SEMA6A, PCYOX1L, CDT1, LCMT1, MRPL22, MCM2, H3C10, COQ8A, LIG1, ACTA1, PAK4, PBK, TOP3B, MLF1, CDCA8, P2RY11, DTL, MAD1L1, CEP72, PIMREG, CENPA, ANLN, CCNQ, P2RX6, CBX8, UBE2T, BNIP3, JAKMIP1, SYNJ2, FSCN1, SPC24, SNRNP70, KCNH2, DDX54, CDKN3, CALM3, RHNO1, CTHRC1, PLA2G4B, FOXM1, ATP6V1F, TPRN, OIP5, ATP8B2, RACGAP1, DNLZ, NRIP3, MAD2L1, TK1, REC8, ACSS1, STAG3, CDCA5, TPX2, ENO2, CLIC1, KDELR3, PRIM1, CDC25A, FBXO2, TNFSF13B, SSR4, MCM6, NEK6, KDELR1, GEMIN7, PARPBP, SPC25, PCNA, CCNB1, MICAL1, NUTF2, TUBA1B, RAD54L, BUB1, CDK11A, SHROOM1, BUD23, MCM5, ORC6, SKA1, ECT2, JAG1, SYT12, CDC34, CDC20, CKS2, GDF11, PKMYT1, AMY2B, CDK4, OAS1, COX6B1, SOCS1, KIF2C, TOX2, PLD3, RRM2, CENPW, CDKN2A, FANCI, CBX4, DUSP2, RHOF, HMMR, PTMS, ENC1, NPPA, KIFC1, FKBP1B, CBX3, NCAPG2, RAD51AP1, SGSM2, MKI67, SACK1D, AURKB, NCAPG, TPBG, RUVBL2, SLF1, HELLS, CENPU, SLC27A2, CCNE1, PCLAF, SNRPB, CDK1, ANKRD36, ASPM, TACC3, GINS2, HSPA4, FZD2, SMYD2, E2F1, KRT19, ROMO1, RASGRF1, TTK, MYBL1, STMN1, RFXANK, CENPM, DNALI1, GATA4, NCAPH, MAGOHB, MCM3, DIRAS1, SERPINE2, SRRM2, TMOD1, CDKN2C, TRIM50, ULBP2, PFKFB4, CYP4F12, PTTG1, NEK2, CROCC, HJURP, CDCA3, MACROH2A2, GPSM2, DHFR, LMOD1, DYNLL1, PTHLH, FAAP24, RNASEH2A, PRSS1, ZNF367, COX7A1, BUB1B, ATG14, CENPP, ZNHIT1, TOP2A, AURKA, CCN4, CTNNBL1, EPHB2, GGH, CDC6, POLE2, NUF2, RMI2, ATAD2, SUV39H1, TYMS, ANGPT2, FABP5, KCNMA1, DUSP9, H2AC8, RAD51, LRFN4, MIB2, CCNB2, GINS1, FANCA, IFI6, CCNO, DEPDC1B, H2BC12, CDH11, ASF1B, NDP, PRSS3, TRAIP, TCF19, CHRNA7, SMUG1, COL4A3, PSMC3IP, CDC45

Column: peerj-07-6555-s007.xlsx-Sheet1-node2
Caption: top 5% of genes (16 genes) were chosen as candidate hub genes (Fig. 3A; **Table S6**)  The 650 gene protein protein interaction analysis  Click here for additional data file
Genes (331): YARS2, PBK, CDKN2A, SUV39H1, MICB, KIF22, ASF1B, FAHD2B, TACC3, SMUG1, TRAIP, CELA3A, RPL37, PTTG1, NDUFA12, HTR2B, THOC1, FKBP1B, SPAG5, TRIM50, MTX2, ARL4A, RRM2, VCAM1, NRBP1, FBXO2, KIF20A, CDCA8, TOP2A, MCM3, ATAD2, SNAI2, MIF, PRIM1, PRC1, CDT1, MAGOHB, SNRPB, HMGA2, ZWINT, DUSP2, SMYD2, GMNN, STK32A, PITPNM1, NXT2, STAG3, MCM6, MYBL2, TMED3, PLK1, TMOD1, ISG20, ITGB8, THRSP, PSMC3IP, KIFC1, KIF2C, TRIM2, KRT19, TG, RARRES2, DLX5, OAS1, CCNB2, RACGAP1, P2RY11, PCLAF, PSENEN, GAPDH, CCN4, PPP2R2B, TOMM34, WNT6, AMH, PLK4, CHPF, CCNB1, NUTF2, GATA4, ESPL1, CBX4, CDC6, FZD2, DIRAS1, PITX1, DDX54, SHCBP1, NDUFA13, TEDC2, PFKFB4, SLC16A9, PAK4, POLR2D, VIM, PLOD3, GRB14, JAG1, LRRN3, WDR18, FGFR1, COX6B1, NEK2, TBC1D1, MACROH2A2, NDP, CCNF, HSPA4, KIF11, IFI6, ANGPT2, SMC4, KCNH2, TK1, SRRM2, TNFRSF12A, MLF1, ROMO1, CDKN3, CBX3, MICAL1, CDC25C, COX6A1, MELK, CHAF1A, GTSE1, RNASEH2A, CENPH, MND1, UBE2S, B4GALNT1, ASPHD1, CDKN2D, BRIX1, KDELR1, BLTP3A, LRFN4, SNRPF, TUBA1B, DHFR, PTMS, CDC20, CYP2C8, TCF19, RAN, CTSV, TPX2, PKMYT1, PLD3, CDC25A, CDC34, CENPP, H2AZ1, BCL3, FANCI, GDF11, MKI67, FABP5, HJURP, SYT7, GDPD5, NUP214, CMC2, ERO1A, IFI27, ISG15, FSTL3, UBE2T, DUSP9, PYCR1, EPRS1, RGS3, POLD1, CENPK, FCER1A, PSRC1, MMP15, BUB1B, CRMP1, GPSM2, FAP, OASL, TYMS, H4C11, KIF23, DLGAP5, LIG1, RAD51AP1, POLE2, LRFN1, AMY2B, RMI2, HOXA13, GEMIN7, SOCS1, SPARC, CCNA2, GINS2, HOXA11, TMPO, PFKP, EPHA4, CDK4, SPP1, HMMR, CCNQ, GALNT18, CEP72, CTNNBL1, CDKN2C, MYH14, NUF2, FRMD6, CCNE1, EHBP1L1, PABPC1L, SPESP1, THOC3, FANCD2, CHEK1, KCNQ1, TROAP, FEN1, ASPM, PCOLCE, CENPW, NDC80, ATAD3B, EXO1, PIMREG, RAD54L, PIGU, SPC25, GGH, CEP55, ACTA1, SDC1, PARPBP, MAD1L1, ABAT, DGKA, H2AC8, SEMA6A, HELLS, ECT2, FOXM1, TRIP13, CKS2, EGLN3, PCNA, ZNHIT1, CHRNA5, ACSS1, SACK1D, CSDC2, XAF1, H2BC12, CDCA5, NCAPG2, OAS3, MAD2L1, DTL, MRPL51, LSM7, TOP3B, ORC6, SLF1, DEPDC1B, OIP5, REC8, CENPA, LMNB1, MLXIP, NDUFA1, UBE2C, H3C10, SKA1, CDCA4, CENPN, PCSK6, BUB1, CENPU, NUDT1, PRSS3, KIF4A, P4HA2, BNIP3, RAD51, HMGB2, GINS1, HOXC10, AURKA, RSF1, PHPT1, STMN1, E2F1, TTK, NCAPH, SWI5, CDK1, B3GNT9, NCAPG, MCM5, PAFAH1B3, MCM2, ANLN, AKR7A3, CBX8, AURKB, PRSS1, CENPM, NRIP3, DUSP26, ACADL, ARHGAP11A, SMOX, AK4, CLIC1, DYNLL1, ENO2, CDCA3, MMP17, CKS1B, CALM3, NEK6, CDC45, RHOF, FANCA, CCNO, PMP22, PDPR
